Paper: PMC10663616
Gene lists read by software from the paper's tables and supplementary files (Rummagene). Names were converted to human gene symbols, whatever the organism studied; row order is not kept.

Column: 41467_2023_43039_MOESM4_ESM.xlsx-Supplementary_Fig6f-Unnamed_15
Caption: Source data file
Genes (5): ATM CLDN5 FOXF1 KDR TP53
